Source: Rummagene, which extracts columns of genes from supplementary tables. Genes are given as human symbols even where the study used another organism, and not in the table's order.

Genes (110): POLR2B, GPN3, NASP, CAPRIN1, DUT, LSM14A, EIF4B, GCOM1, MBNL1, SMARCD3, PCBP1, HSPA9, ALKBH5, POLR2G, EMD, SMARCA4, CALML5, RPL28, POLR2H, CYCS, PALLD, ATIC, DDX39A, TUBB, PHKA2, FXR1, KRT3, DLD, SERPINA1, GIT2, NUDC, EIF2S2, PHKG2, ACTL6A, EPS15, AP2A1, NCOR1, RPL36A, AP2M1, GULP1, LRIF1, MARCKS, HPRT1, CSTA, ARHGEF12, BRD8, ZMIZ2, RBPMS, PPP2R1A, EIF4A2, ILF2, POLR2E, ARHGEF7, BCL7C, TBC1D2B, PHB2, EPS15L1, RPL3, ITSN1, GPN1, CAD, DECR1, HNRNPM, ITSN2, GIT1, H1-0, FCHO2, PKM, PHKA1, RUVBL2, XRCC6, TRIM21, PSPC1, FLNA, DPF2, RPL18, POLR2F, BRD4, RPS26, RPL18A, PHKB, PDIA3, S100A6, SMARCD2, PAK3, AAK1, KLHL29, MRGBP, POLR2D, CEP290, RPAP2, RUVBL1, H1-10, SMARCC2, POLR2A, SMARCE1, CLCN5, RPS13, HSPA8, TUBA1B, PCBP4, EIF3A, ARID1B, TOP1, SMARCC1, CD4, FOSL1, SEMG1, ARID1A, AP2B1
Column: mmc1.xlsx-Overlap-BRD4; mmc1.xlsx-BRD4-Unnamed_6

Genes (227): HSD17B4, EIF3A, PSPC1, TUFM, CAD, TIMM50, RPS10, FLNC, NOTCH1, SEC61A1, SH3KBP1, FXR1, PCDHGC4, PCBP1, AHCY, TUBA1B, ATAD3B, HSD17B11, EPB41L3, ACTN1, TOP1, S100A6, HNRNPM, FEN1, RTCB, ILF2, FMR1, IDH3B, SLC25A21, PTBP1, SPRR3, SF3B2, UQCRC2, HAL, KRT85, VCP, GSTO1, GOPC, PSMA4, ARHGEF2, ACO1, CAPG, KAT2B, TFRC, FKBP14, NUDC, EEF1E1, PKP2, PABPN1, RPL18A, SERPINC1, DARS1, PFKP, PCBP3, SF3B3, EHD4, PRKDC, MAGEB2, SLC25A12, DLST, TAF15, RPL28, RPS26, AP2A1, CAPRIN1, BAG2, DSTN, TUBB, NCOA5, KHSRP, MTHFD1, RPS12, ETF1, KPNA1, H1-10, EIF4A3, SNRPD2, SCAMP3, PPP2R1A, AMY1A, VDAC2, SRSF7, PICALM, EMD, LARS1, RPL24, ALDH1A2, YLPM1, COPG1, RAC2, TRAP1, SCYL1, ACLY, CANX, UBE2NL, CCT6A, DHX9, PSMD13, SACK1D, EIF3G, EIF2S2, RFC3, TARS1, SNRPB, XPO1, SRP72, DYNLL2, EIF3F, LASP1, CCT2, UCK1, RPSA, DDX3X, ILF3, ALKBH5, HNRNPA0, TRIM5, CCDC66, PAICS, PDCD6IP, PSMD14, HMMR, EWSR1, DHX30, SPATS2L, HACD3, EHD3, AP2M1, GSTP1, PHGDH, DNAJC13, EIF3CL, KPLCE, CDC37, EIF4G1, G6PD, SYNCRIP, EEF1G, SPTBN1, CYCS, EPHA2, RPL18, KRT72, EIF5, CAPZA1, ERO1A, ATP5PB, FAM120A, PRDX4, MAPRE1, RPN2, RPS13, COPB1, HNRNPA3, SPTAN1, KHDRBS1, PSMC4, LTF, PGAM1, FLNB, TJP1, CSE1L, SEPTIN7, ATP1A1, DDX1, HDAC2, DISC1, PGD, EIF2S3, SNRNP200, RARS1, DDX6, TRIM21, DCTN1, CSTA, BRD4, UGP2, DDX39A, SRP14, RTN4, RPL37A, AP2B1, CHTOP, SFXN1, EPRS1, SRSF3, FASN, NIBAN2, DDX21, DHX15, FLNA, TARDBP, EIF3L, RPL3, GNAS, LRPPRC, RPL21, SF3A3, AHSA1, PRSS1, IGF2BP3, SEPTIN10, ATIC, ACTN4, TMEM33, ADRM1, CNDP2, STX7, SENP2, PLEC, KTN1, YWHAQ, TJAP1, LPL, CNN3, DYNC1H1, PRDX6, GANAB, KRT33B, LANCL1, HPRT1, RCOR3, RBMX, RPL10A, HNRNPF, P4HB, SYCP2
Column: mmc1.xlsx-Overlap-ALKBH5; mmc1.xlsx-ALKBH5-Unnamed_7; mmc2.xlsx-Sheet1-ALKBH5

Genes (135): CUL2, UBE2M, UBE4B, SOCS1, HERC1, MDM2, ANAPC7, SYVN1, FBXW11, FBXW7, ITCH, PML, CDC20, UBE2QL1, FZR1, CDC16, CUL4B, SKP1, UBE2N, CBLB, FBXO2, ANAPC4, UBA2, TRIP12, PIAS2, UBE2Q2, UBA1, UBE2NL, BIRC2, WWP2, PIAS3, NEDD4L, UBE4A, HUWE1, CDC26, NEDD4, MGRN1, CBL, BIRC3, HERC3, UBE2L6, UBE2J1, UBE2O, UBE2H, UBE3C, ANAPC11, UBE2D1, UBE2F, COP1, UBA3, WWP1, PIAS1, VHL, ANAPC2, TRAF6, TRIM21, UBA7, KLHL13, CDC23, SKP2, BIRC6, ERCC8, UBE2K, XIAP, UBE2G2, RHOBTB2, FANCL, RCHY1, ELOC, CUL7, ANAPC10, STUB1, DET1, UBE2D3, CBLC, UBE2A, BTRC, UBE2E2, CUL1, UBE2U, PRPF19, KLHL9, SIAH1, UBE2R2, UBA6, AIRE, SAE1, UBE2E3, ELOB, DDB2, UBE2B, FBXW8, RNF7, UBR5, UBE2D2, UBE2W, CDC27, FBXO4, HERC4, UBE3A, CUL3, UBE2S, CUL4A, UBE2E1, UBOX5, TRIM37, SOCS3, TRIM32, UBE2I, NHLRC1, ANAPC13, UBE2L3, KEAP1, ANAPC1, PRKN, MAP3K1, UBE2Q1, UBE2D4, CDC34, UBE2C, RBX1, PPIL2, HERC2, SMURF1, SMURF2, ANAPC5, UBE2G1, UBE2J2, DDB1, PIAS4, CUL5, BRCA1, UBE2Z, UBE3B, MID1
Column: mmc1.xlsx-Overlap-Ubi; mmc1.xlsx-Ubi-KEGG_UBIQUITIN_MEDIATED_PROTEOLYSIS

Genes (543): EIF2S2, ACLY, AHSA1, EEF1G, RPL4, EMD, PHB1, RPL32, G3BP1, KLHL29, NOTCH1, BTN1A1, NCCRP1, DECR1, STX7, RPL17-C18orf32, RPL29, PRDX1, KPRP, NME1, PAICS, PSPC1, RACK1, CCT4, EEF1E1, DNAJC13, RPL9, CLIC1, POLR2F, GGH, H1-3, RPL24, TFRC, RPS7, POLR2G, SENP2, PHGDH, SERPINB8, EIF5A, KRT4, RPL13, HSP90B1, MAGEB2, BCL7C, SERPINA1, RPL7, HNRNPAB, AHCY, FXR1, RPS3A, AP2B1, ELAVL1, UBE2NL, RPL28, IGF2BP3, XRCC5, RCOR3, RPN2, GCOM1, GLUD1, RPS8, RPL14, CCT6A, RPS13, ACTC1, RPS11, SSBP1, DUT, PABPC1, AMT, HNRNPA0, S100P, KRT1, PCMT1, HSD17B11, ALDH1A2, SEPTIN10, AMY1A, HNRNPK, FGD1, KRT81, RPS19, VIM, PCBP4, KHDRBS1, H1-10, DSTN, GPN3, DHX30, H2BC11, SF3B3, RTCB, PDIA3, WDR91, ATP1A1, FCHO2, PHB2, SCAMP3, A2ML1, DYNLL2, EIF4G1, CAD, HNRNPH1, ANXA1, ELSPBP1, AHNAK, RPL21, LRRC47, SPTBN1, HSPA1A, SSB, PCMTD1, NCOR1, TMEM33, TAGLN2, HSD17B4, KRT16, VCP, DDX21, ITSN2, DDX1, GOT1, KRT5, TGM2, ELOC, SMARCA4, YWHAZ, PALLD, RPLP1, SH3KBP1, KHSRP, PGAM1, JUP, DISC1, POLR2D, HMGA1, CCT5, LASP1, LDHA, EIF3CL, RBMX, SYCP2, SNRPB, RAC2, KRT85, MAP4, LANCL1, PSMA4, H4C11, GRN, DLST, CASP14, KRT80, PPP2R1A, CKAP4, XPO1, FMR1, ACTL6A, RUVBL1, RPS18, KRT77, GSTP1, RPS15A, HMGB1, FLG, PSMD13, BAG2, LDHB, SEMG1, ACTN4, GIPC1, RPLP2, SPRR3, SERPINA12, RPS6, ILF3, ARHGEF12, TPI1, TIMM50, YWHAQ, HRNR, PHKB, RFC3, FXR2, TALDO1, FLNA, RBPMS, TRAP1, TUBA1C, SPATS2L, GGCT, DARS1, BRD8, ARID1B, SNRPD2, KAT2B, SEC61A1, KRT23, CAPZA1, ILF2, ATIC, PTBP1, RPL27, SACK1D, KRT3, KRT32, PRKDC, ACTN3, G6PD, LRRC59, U2SURP, SNRNP200, ARID1A, EIF4A2, TARDBP, KRT78, UQCRC2, HAL, RPL34, PAK3, GOPC, HNRNPA1, ETF1, PSMC4, CALR, RPS23, KRT7, CAPG, TUBA1B, CDSN, ATP5F1B, KRT33B, PKP2, FLG2, PDCD6IP, PHKA2, SPTAN1, TGM1, TJP1, CSTA, PICALM, DSC1, HSPB1, FLNB, KRT6C, MTHFD1, FUS, COPG1, CFL1, EIF3F, HSP90AB1, PIP, DDX3X, PARP1, DLD, RPL36A, BRD4, CALML5, MYL12A, CD4, ZMIZ2, ATAD3B, EIF3A, EPS15L1, GANAB, LAMP1, MRGBP, HNRNPU, RPL37A, LRIF1, CHTOP, ARG1, DSC3, MAPRE1, CLCN5, ATP5F1A, RPS12, H3-3B, HPRT1, KRT14, EHD3, RPL18, GPN1, ARHGEF2, AAK1, PRSS1, HMMR, LIG3, PSMB1, GSTO1, S100A14, EPRS1, YBX1, MBNL1, DYNC1H1, SLC25A5, KRT8, H2BC21, PLEC, TJAP1, DCTN1, EHD4, UGP2, RPL13A, RNH1, MIF, TRIM5, SERPINB3, PRDX2, HSP90AA1, EIF3L, KPNA1, SERPINB12, CDC37, ALDOA, COPB1, ACO1, LPL, SMARCD2, CAPRIN1, TARS1, FOSL1, MARCKS, TXN, KTN1, MTDH, CCT2, GTF2I, UCK1, RPL10, SMARCD3, SLC25A21, DPF2, LARS1, CAT, MDH1, SF3A3, TCP1, RPL19, RPL22, NMB, TAF15, TUBB, CNN3, EPS15, RPS5, SMARCE1, ALOX12B, RPL18A, HNRNPR, EIF2S3, PCDHGC4, NPM1, PGD, NASP, LRPPRC, AP2M1, RPL12, PRDX6, TLN1, RPS3, POLR2H, RPL5, ARF4, RTN4, ERO1A, HNRNPM, HDAC2, GNAI2, POLR2B, PHKA1, KRT13, ENO1, RPS14, RPL8, FABP5, NCOA5, RPL23A, RAN, TOP1, AHSG, SLC25A13, SBSN, SYNCRIP, SCYL1, XRCC1, MYL6, ADRM1, EIF5, KPLCE, GIT2, SMARCC2, HNRNPD, STOML2, PFKP, S100A6, TMPO, RPL10A, KRT2, YWHAB, HNRNPF, RPS10-NUDT3, TRIM21, PSMA1, HNRNPA3, XRCC6, FAF2, PCBP3, TUFM, RPS27A, DIRAS2, RUVBL2, RPL3, CNDP2, SRP14, MSN, EPHA2, PHKG2, CYCS, NUCLEOLIN, RPL35A, VDAC2, RARS1, RPS25, CSE1L, PSMD14, KRT17, LTF, FASN, KRT6A, RPAP2, KRT72, KRT6B, PFN1, HACD3, AP2A1, VCL, IDH3B, PSMA7, EIF3G, TUBB4B, RPS26, GIT1, DDX6, CCT8, PCBP1, PSMB5, RPS10, EPB41L3, H2AZ1, ANXA2, GULP1, SERBP1, FAM120A, RBM14, FKBP14, HSPA8, DHX15, FLNC, HSPA9, EWSR1, RPL15, SERPINC1, EIF4B, PSMB6, S100A7, PRDX4, HSPD1, IGL, SRSF7, RPS4X, CTSD, LRP1, RPL31, PKP1, RPS16, YLPM1, RPS20, CCDC66, MYH9, EIF4A3, NIBAN2, EEF1B2, FEN1, RPS9, SEPTIN7, RPSA, SMARCC1, SRSF3, KRT18, KPNB1, DSG1, SFXN1, PKM, CEP290, HSPA5, CANX, NUDC, SLC25A3, DHX9, EEF2, BLMH, S100A8, EIF2S1, TBC1D2B, CLTC, RPS29, LAP3, GSDMA, RPL35, POLR2E, PGK1, GNAS, RPL11, ACTN1, LSM14A, RPS2, PABPN1, KRT73, DCD, ALKBH5, SDR9C7, DSP, POLR2A, ARHGEF7, P4HB, ACTB, KRT10, NONO, DDX5, H1-0, ASAH1, RPL7A, CYB5R3, RBM25, ITSN1, GAPDH, KRT9, SLC25A12, ATP5PB, RPL27A, SF3B2, DDX39A
Column: mmc1.xlsx-all_sample-Gene

Genes (250): RPS27A, FABP5, RUVBL1, EIF3A, DDX39A, PPP2R1A, RPS6, RPL13A, LRIF1, RPL7, GTF2I, MRGBP, EIF4A2, EIF4B, KRT8, RPS5, PHB2, RPLP2, RPAP2, GGCT, CASP14, GAPDH, PHKA1, KRT18, SERBP1, AP2A1, RPL18, DSP, MSN, CEP290, GIT2, MARCKS, XRCC6, ACTB, ARF4, BCL7C, RPL18A, ZMIZ2, SMARCA4, RPS25, AP2M1, MBNL1, RPS14, KPNB1, NPM1, CALML5, RPL31, ARID1A, YWHAZ, GSDMA, EIF2S2, AHNAK, H1-3, PSPC1, HNRNPM, DECR1, FLG, KRT73, S100A6, CAD, GIT1, ENO1, RPL35, EPS15, TCP1, ACTL6A, VIM, PRDX2, PARP1, LDHB, BRD4, PKM, FLNA, RPL7A, RPS19, PALLD, SLC25A3, AAK1, KRT4, RPL17-C18orf32, ATP5F1A, MYH9, KRT14, NCOR1, HNRNPH1, CAPRIN1, RPS16, HSPB1, SEMG1, HSP90AA1, PABPC1, KRT3, ALKBH5, RPL15, RPS2, RPL35A, H1-10, SERPINB3, RUVBL2, ITSN2, TLN1, RPL28, DSG1, DSC1, ARHGEF7, POLR2B, TRIM21, TBC1D2B, XRCC5, RPS9, KRT2, DIRAS2, HSPA8, TUBA1B, RPL19, POLR2H, RPL11, RPS15A, PCBP1, POLR2A, RPL13, YBX1, FCHO2, MYL6, FXR1, HNRNPAB, TUBB4B, DPF2, JUP, S100P, KRT17, S100A8, POLR2G, EMD, CAT, FLG2, CLCN5, H4C11, HSPA1A, RPS4X, STOML2, PHKA2, RPS10-NUDT3, SMARCC2, HNRNPK, GCOM1, GPN1, KRT5, KRT6B, KRT6A, HPRT1, ANXA1, CSTA, TALDO1, YWHAB, HRNR, PFN1, SMARCC1, PHKB, NME1, CD4, IGL, MAP4, HNRNPA1, TGM2, TPI1, RPS3, RPL22, PCBP4, KRT81, BRD8, RPL23A, S100A7, PIP, GULP1, NASP, GRN, MDH1, RPL14, SMARCD3, RPS3A, H3-3B, KRT77, POLR2E, KRT9, TXN, RPS26, GPN3, SERPINB12, CTSD, CLTC, NUDC, H1-0, HSP90B1, RPS11, SERPINA1, ILF2, POLR2D, ATIC, ARID1B, TAGLN2, RPS13, HNRNPU, RPL3, SMARCE1, KRT10, DUT, RPL29, AP2B1, PAK3, DCD, RPS20, KRT13, RBPMS, RPL4, RPL8, SLC25A5, HSPD1, POLR2F, TOP1, KRT1, RPL34, RPL36A, HSP90AB1, KRT80, SSB, PKP1, RPS18, KRT16, HSPA9, FOSL1, PHKG2, TUBB, EPS15L1, SMARCD2, LSM14A, PCMT1, H2BC21, NUCLEOLIN, CYCS, ITSN1, KRT78, HSPA5, PDIA3, RPS8, ARHGEF12, DLD, HMGA1, KLHL29, RPL12
Column: mmc1.xlsx-BRD4-Gene

Genes (426): RPL10A, DDX1, RPS15A, UQCRC2, RPS14, PABPC1, TRIM5, NMB, RNH1, HPRT1, RPS13, RPL37A, SRSF3, VDAC2, FEN1, DYNC1H1, SERPINB12, ATAD3B, RBM25, ETF1, FLNA, TPI1, GSTO1, LRPPRC, TUBA1B, EWSR1, ACTN4, KRT9, RPL27A, TJP1, KTN1, PSMD14, PCBP3, LTF, XPO1, VCP, EIF3A, PDCD6IP, ACTN1, FLG, RPL7, ACTB, RPS7, KHSRP, HNRNPA1, CKAP4, MYH9, PKP2, SPATS2L, PRDX4, DDX3X, PSPC1, KRT77, RTN4, AP2M1, RPL15, KRT33B, LDHA, TRAP1, HNRNPU, LDHB, KPNB1, DIRAS2, TCP1, IDH3B, PGD, RPLP2, ENO1, EIF4A3, NIBAN2, KRT78, EPHA2, ALDH1A2, VIM, TAF15, KRT16, AP2A1, DARS1, EIF4G1, PGK1, ILF3, GIPC1, ILF2, PCDHGC4, EMD, SLC25A5, EEF1B2, UGP2, IGL, MAGEB2, COPB1, CLTC, EPB41L3, SYNCRIP, GSTP1, RPS10, CNDP2, FASN, CLIC1, CANX, S100P, RPL9, COPG1, RPL10, ACO1, HSPA8, AHSA1, ANXA1, EEF1G, NOTCH1, SPTAN1, JUP, CCT8, RPL12, RPS26, TMEM33, CAPG, SEC61A1, TARS1, RAN, GNAS, HNRNPF, EIF2S1, SERPINB8, AHNAK, HSPB1, HNRNPR, FAF2, HMMR, CYCS, YBX1, HSP90AA1, CHTOP, XRCC5, BRD4, H2AZ1, RTCB, HSPA5, UCK1, ALOX12B, SERPINB3, YWHAB, H4C11, RARS1, RPS25, EIF3L, S100A6, RPL28, TXN, HSD17B4, EIF2S3, TFRC, RPS23, UBE2NL, ALDOA, TJAP1, ACTC1, GANAB, TRIM21, TUFM, RACK1, HSD17B11, KPLCE, KRT7, TMPO, CNN3, NCOA5, RPL4, SCAMP3, GTF2I, KRT5, PHB1, RPS12, RPS19, MAP4, HNRNPAB, KRT4, RPL24, PSMC4, KRT6A, SF3A3, HAL, SEPTIN7, PSMB5, HNRNPH1, KRT6C, SRP14, PRDX1, RPS4X, GRN, DISC1, ANXA2, CCT4, RBMX, KRT23, ELSPBP1, RPL3, TGM2, NUDC, HACD3, SF3B2, PKP1, CSTA, SERBP1, SEPTIN10, GNAI2, RPS20, MYL6, SLC25A12, YWHAQ, PCBP1, DYNLL2, DDX39A, PSMB1, SFXN1, RPL13A, MAPRE1, TUBB, FLNC, HDAC2, MSN, HNRNPK, SACK1D, SNRPD2, HSPA1A, EPRS1, LARS1, A2ML1, KRT72, PSMD13, KRT6B, ATP5F1B, RPL14, EIF3G, SLC25A21, EEF2, HSP90AB1, KRT10, DCTN1, MIF, RPL23A, NCCRP1, RPL31, HSPD1, KHDRBS1, RAC2, RPS9, H2BC11, PSMA4, PICALM, DSG1, HSP90B1, AP2B1, LANCL1, NUCLEOLIN, STOML2, EHD3, RPL35, YLPM1, FKBP14, SNRNP200, G6PD, RPL18, HRNR, DHX30, VCL, KPRP, PTBP1, EIF2S2, S100A8, CAPRIN1, FXR1, SBSN, MYL12A, CCT2, CDC37, P4HB, FLG2, HNRNPA3, CYB5R3, TGM1, ARG1, NPM1, ARHGEF2, RPL11, ATP1A1, H2BC21, RFC3, SH3KBP1, FMR1, RPS3, AMY1A, FLNB, SF3B3, RPS11, KRT18, RPL17-C18orf32, RPL27, KRT80, PRDX6, SYCP2, TALDO1, ATIC, PABPN1, RPS8, EHD4, EIF3F, TARDBP, HNRNPM, SERPINC1, SRSF7, GAPDH, PHGDH, DDX6, RPS27A, TIMM50, TLN1, PRKDC, KRT2, RPL19, PARP1, S100A7, RPL35A, DCD, LASP1, KRT85, PGAM1, EEF1E1, RPL7A, BAG2, SPRR3, RPL5, CAT, DHX15, CCDC66, CAD, DSP, DDX5, AHSG, IGF2BP3, NME1, CASP14, FAM120A, CDSN, H3-3B, RPS16, PRSS1, KRT8, XRCC6, KRT13, PSMA7, RPL21, TUBB4B, RPS6, ERO1A, DDX21, ATP5F1A, YWHAZ, HNRNPA0, RPLP1, STX7, PKM, NONO, AHCY, KPNA1, RPS2, HMGA1, CSE1L, RPSA, RPL13, CFL1, DSC1, SNRPB, H1-10, RPN2, ALKBH5, ADRM1, MTHFD1, PFN1, SENP2, PLEC, CAPZA1, KRT17, BTN1A1, RPL32, RPS18, KRT1, EIF3CL, DNAJC13, KRT14, LPL, RPS3A, SCYL1, RPS5, GSDMA, GOPC, ARF4, PAICS, RPL22, TOP1, RPL34, ATP5PB, SLC25A3, RPL18A, RPL29, PPP2R1A, DHX9, PFKP, GGCT, SLC25A13, KAT2B, HNRNPD, RPL8, H1-3, PSMB6, TAGLN2, DLST, SPTBN1, ACLY, RCOR3, PCMT1, FXR2, CCT6A, EIF5, DSTN, CTSD
Column: mmc1.xlsx-ALKBH5-Gene

Genes (245): RPLP1, RPL32, YWHAZ, TUBB4B, RPS14, TXN, RBM25, RPS27A, KPNB1, GLUD1, RPL31, FXR2, GAPDH, MIF, H3-3B, CAT, H4C11, ASAH1, DSG1, HNRNPR, ANXA1, RPL34, RPS19, LAMP1, SDR9C7, XRCC6, H2BC11, SSBP1, NCCRP1, PFN1, HNRNPD, KRT77, MYL12A, EEF1B2, RPS2, RPL35A, EIF5A, KRT18, KRT17, CLTC, PSMA1, LAP3, CDSN, H1-3, CALR, RPL23A, FUS, NMB, KRT6C, HSP90B1, STOML2, RACK1, ATP5F1B, MTDH, PCMT1, RPS11, AHSG, CCT4, KRT2, PHB1, RPS20, AHNAK, ALOX12B, RPS16, ENO1, LRP1, S100P, TPI1, NONO, RPS9, NUCLEOLIN, HMGB1, A2ML1, PRDX2, PSMB5, RPLP2, KRT7, KPRP, GNAI2, SERPINB3, SSB, SERPINB8, HSP90AA1, GTF2I, RPL12, RPL13A, CLIC1, SLC25A13, PCMTD1, KRT6B, KRT23, HSPB1, KRT80, GGCT, RPS18, RPL5, DIRAS2, RPL27A, RPL22, MAP4, HSPA5, ARG1, HNRNPAB, EEF2, KRT1, CYB5R3, KRT78, RPL8, ANXA2, ELOC, KRT9, TAGLN2, HSPA8, MDH1, YBX1, KRT81, RPS6, PARP1, CCT8, RPL19, EIF2S1, JUP, DSC3, FLG, G3BP1, PIP, PSMB6, GRN, RPS3, HSPA1A, S100A7, CASP14, TMPO, LDHA, KRT5, MYL6, RPL29, RPS23, PRDX1, FAF2, IGL, ACTB, H2BC21, RNH1, XRCC1, HNRNPA1, PGK1, RPS7, RPS3A, PSMB1, RPS25, DDX5, VCL, RPS8, FABP5, RPL27, RPL7, HMGA1, RAN, SLC25A5, LDHB, ACTN3, GGH, MSN, GSDMA, RPL17-C18orf32, GIPC1, KRT10, RPS5, RPL11, KRT4, ELSPBP1, CCT5, S100A8, PKM, TGM1, RPL13, CKAP4, RPL4, KRT13, RPL14, ALDOA, YWHAB, LRRC59, KRT73, HNRNPU, NPM1, RPL15, HNRNPK, SERPINA12, TGM2, HSPD1, DSP, TALDO1, LRRC47, SERBP1, CTSD, BTN1A1, NME1, GOT1, RPL7A, KRT14, ATP5F1A, PKP1, FLG2, RPL10, RPL35, KRT8, HRNR, ACTC1, VIM, FGD1, AMT, SBSN, HSP90AB1, ARF4, KRT32, WDR91, TCP1, XRCC5, DCD, RPS15A, ELAVL1, SERPINB12, KRT6A, RPS4X, MYH9, RPS10-NUDT3, U2SURP, TUBA1C, KRT16, PSMA7, CFL1, H2AZ1, SLC25A3, DSC1, RBM14, RPL9, TLN1, LIG3, PABPC1, BLMH, HNRNPH1, S100A14, RPS29
Column: mmc1.xlsx-IgG-Gene

Genes (78): UBE2B, SELENOS, UBE2J2, UBE2V2, PEX5, UCHL3, UBE2Z, UBE2H, H2BC10, CTR9, RRAGA, RNF40, H2BC4, UBE2R2, UBE2A, H2BC12, PEX12, UBE2W, UBE2Q2, RAD18, H2BC11, USP5, UBE2D2, H2BC14, UBE2C, OTULIN, UBE2E3, UBE2D1, RNF144A, H2BC5, H2BC6, SKIC8, H2BC3, DERL1, WAC, H2BC8, H2BC9, PRKDC, PCNA, UBE2D3, RNF20, CDC73, PEX10, RNF181, UBE2T, PAF1, SHPRH, UBA6, UBA52, RPS27A, UBE2S, VCP, H2BC15, TMEM129, HLTF, RNF152, UBC, PEX13, UBE2G1, H2BC7, H2BC17, UBE2E1, PEX2, HLA-A, UBE2G2, H2BC1, USP7, UBA1, H2BC13, UBE2N, LEO1, UBE2L3, CDC34, PEX14, USP9X, RTF1, UBE2K, UBB
Column: mmc1.xlsx-PROTEIN_UBIQUITINATION-BCL10

Genes (22): OXA1L, IMMP1L, SRP68, SPCS3, SEC11A, SRP19, SEC63, SEC62, SRP72, IMMP2L, SRPRA, SRP9, SEC61A1, SEC61G, SEC61B, SRP14, SRPRB, SPCS1, SPCS2, SEC61A2, SEC11C, SRP54
Column: mmc1.xlsx-Export-HSPA5

Genes (43): PSMD6, PSMB7, POMP, PSMD12, PSMF1, PSMA6, PSMB5, PSMA3, PSME4, PSMD8, PSMD11, PSMA1, PSMC3, PSMD14, PSMA4, PSMC2, PSMC4, PSMD3, PSMC1, PSMA2, PSMB8, PSMC6, PSMA7, PSMB3, PSMD4, PSMB1, PSMB10, PSMD1, PSMB2, PSME1, PSMB4, PSME3, PSMB6, PSMD2, PSMB11, PSMD7, PSMA8, PSMD13, PSME2, PSMA5, PSMC5, SEM1, PSMB9
Column: mmc1.xlsx-Proteasome-IFNG

Genes (257): HLTF, SRP14, PRKDC, PSMD11, VHL, FBXO2, CDC26, TRAF6, RTF1, TRIM37, PSMB1, ELOB, BIRC6, RBX1, UBE2Q1, MGRN1, ANAPC13, PSMC5, FBXO4, H2BC4, ANAPC11, SRP68, UBE2A, HUWE1, UBE2D1, PSME2, UBA3, SHPRH, PSMF1, SPCS1, CUL4A, PSMA5, KLHL13, H2BC14, UBE2E2, ANAPC4, ANAPC1, UBE2J2, PSMC1, UBE2M, PSMB3, DET1, PML, ITCH, PSMD7, UBE2D2, CUL3, SIAH1, BRCA1, UBA7, PSMB9, IMMP2L, BIRC2, PEX12, PCNA, KEAP1, SKP2, UBA52, HERC1, RRAGA, PSMD4, UBE4A, USP5, UBA2, UBE2N, PSMB7, PEX2, UBE2T, PSMB2, KLHL9, SEC61B, RNF144A, RPS27A, OXA1L, SEC63, PSMB5, PIAS4, PEX13, TRIP12, PSMA3, AIRE, HERC4, PSMD3, CUL5, SOCS1, ELOC, MAP3K1, RNF7, SMURF2, XIAP, SEM1, UBA1, SKIC8, BIRC3, HSPA5, UBE2B, PRKN, UBE2R2, PSMB8, PRPF19, CDC16, PSMD14, RCHY1, UBE2H, UBE2K, RAD18, SEC11A, H2BC10, UBE2G1, H2BC5, UBA6, FANCL, PSME3, HERC2, SKP1, CUL2, H2BC12, PSMC2, UBE2Q2, UBE2E1, RHOBTB2, FBXW8, RNF40, PIAS3, UBE2L6, NEDD4L, COP1, HLA-A, H2BC7, DERL1, FBXW7, FBXW11, USP7, PSMD2, SYVN1, CDC23, UBE2E3, PSMA1, PSMC3, PSMD12, SEC61G, SRPRB, SAE1, UBR5, PSMA8, WWP1, PAF1, NHLRC1, H2BC8, UBE2J1, UBB, ERCC8, UBE3B, UBE2O, CBL, SRP19, LEO1, MID1, CBLB, UBE2L3, SEC11C, UBE2V2, CBLC, UBE2D4, ANAPC5, PPIL2, TRIM32, UBE2S, UBE2I, UBE4B, PSMB4, DDB2, CDC34, PSMD13, PSMA4, SRP9, UBE3C, H2BC9, UBOX5, UBE2F, SMURF1, PIAS2, PSMD1, BCL10, H2BC6, H2BC17, PSMA2, UCHL3, PSMC6, IMMP1L, MDM2, NEDD4, FZR1, UBE2NL, UBE2Z, PSME1, VCP, WWP2, SPCS2, POMP, CTR9, PSMB10, PSME4, SPCS3, PEX14, PSMA6, PEX5, PSMB11, ANAPC7, ANAPC2, PSMA7, PSMC4, UBE2QL1, UBE2G2, DDB1, UBE2U, USP9X, SOCS3, SEC61A2, WAC, PSMD8, CDC27, CDC73, H2BC13, UBE2D3, PSMD6, PIAS1, UBE2C, SEC61A1, ANAPC10, CUL1, SRP72, CUL4B, TMEM129, H2BC3, IFNG, RNF152, CDC20, UBE3A, OTULIN, PSMB6, SEC62, PEX10, SRP54, STUB1, RNF20, RNF181, UBE2W, H2BC11, SELENOS, BTRC, UBC, CUL7, SRPRA, H2BC15, HERC3, H2BC1
Column: mmc1.xlsx-protein_stability-AC023512_1

Genes (18): SIRT5, SIRT4, HDAC6, HDAC3, HDAC9, HDAC7, SIRT1, SIRT7, SIRT3, HDAC10, HDAC5, SIRT2, HDAC4, HDAC2, HDAC1, SIRT6, HDAC8, HDAC11
Column: mmc2.xlsx-Sheet1-HDACs

Genes (59): KHDRBS2, HNRNPCL1, RALY, HNRNPU, PUM2, ZC3H14, TARDBP, MBNL1, HNRNPA1L2, TRA2B, CELF4, PTBP1, RBM46, SRSF1, YBX2, PCBP2, CPEB2, SRSF3, TIA1, HNRNPC, PABPC4, SRSF2, RBM28, DAZAP1, HNRNPA1, SFPQ, KHDRBS1, HNRNPM, PABPC3, RBM24, NOVA1, KHDRBS3, RBM6, CPEB4, PABPC1, PABPN1, RBMS1, MATR3, MSI1, PCBP3, CELF5, ZCRB1, CELF1, U2AF2, RBM38, PABPC5, RBM5, A1CF, PCBP1, SRSF5, RBFOX1, HNRNPLL, SART3, RBMS3, CELF6, HNRNPF, HNRNPA2B1, HNRNPK, YBX1
Column: mmc3.xlsx-All-Unnamed_0; mmc3.xlsx-Sheet1-Unnamed_0

Genes (30): HNRNPM, HNRNPF, SRSF5, PCBP1, SRSF1, TIA1, RBM38, SRSF2, MBNL1, U2AF2, CELF5, PCBP3, SRSF3, HNRNPA1, NOVA1, HNRNPC, TARDBP, TRA2B, SART3, ZC3H14, CELF4, PTBP1, PABPC1, KHDRBS1, PABPC4, HNRNPCL1, CPEB2, RBM24, RALY, CELF1
Column: mmc3.xlsx-Overlap-Unnamed_0

Genes (30): HNRNPCL1, RBFOX1, CELF5, ZC3H14, CELF4, CPEB4, SFPQ, SRSF1, NOVA1, PABPC4, PCBP2, HNRNPC, PCBP1, RBM28, PCBP3, PABPC1, HNRNPF, RBM38, CPEB2, U2AF2, RALY, RBM24, CELF6, TARDBP, HNRNPA1, HNRNPU, SRSF3, TIA1, SART3, SRSF5
Column: mmc3.xlsx-Overlap-Unnamed_4

Genes (28): SRSF3, CELF4, CELF5, CELF1, RALY, MBNL1, HNRNPC, TIA1, RBM38, RBFOX1, CELF6, ZC3H14, TRA2B, PABPC4, HNRNPF, SRSF5, NOVA1, TARDBP, PCBP3, PCBP1, RBM46, CPEB2, U2AF2, SRSF1, SRSF2, HNRNPCL1, SFPQ, PTBP1
Column: mmc3.xlsx-Overlap-Unnamed_8; mmc3.xlsx-Overlap-Unnamed_12

Paper: PMC12069253 (part 1 of 3)
